Paper: PMC12223067 (part 3 of 3)
Source: Rummagene, which extracts columns of genes from supplementary tables. Genes are given as human symbols even where the study used another organism, and not in the table's order.

Column: 41467_2025_60987_MOESM6_ESM.xlsx-Figure_4d_-_R4RA_cluster_2-Gene
Genes (966): A2M, ABCC9, ABHD2, ABI3BP, ABL1, ABLIM1, ABR, ABTB1, ACADVL, ACAP3, ACIN1, ACKR1, ACKR3, ACLY, ACSL1, ACTA2, ACTN1, ACTN4, ACTR1A, ADAM15, ADAM32, ADAMTS2, ADAMTSL4, ADAR, ADD1, ADD3, ADH1B, ADIPOQ, AEBP1, AGAP3, AHNAK, AKAP13, AKAP17A, AKAP9, AKR1C2, AKT1, AKT2, ALDH3A2, AMFR, ANAPC5, ANGPTL2, ANK2, ANKH, ANKHD1, ANKLE2, ANKRD10, ANKRD11, ANKRD12, ANO6, ANPEP, ANTXR1, ANTXR2, ANXA11, AOC3, AP2A1, AP2B1, AP3D1, APLP2, APOD, APP, AQP1, ARAP1, ARCN1, ARFGAP1, ARFGAP2, ARGLU1, ARHGAP1, ARHGAP21, ARHGDIA, ARHGEF1, ARHGEF10L, ARHGEF12, ARHGEF2, ARHGEF40, ASPH, ASPN, ATF6B, ATL3, ATN1, ATP1A1, ATP2A1, ATP2A2, ATP2A3, ATP2B4, ATP8B2, ATRX, ATXN2L, AXL, BAG6, BAZ2A, BCAM, BCL6, BCLAF1, BGN, BHLHE40, BLOC1S6, BLTP2, BMP1, BOD1L1, BRD2, BTBD2, C15orf40, C1QTNF1, C1QTNF5, C1S, C2CD3, C3, C6orf89, CADM3, CALCOCO1, CALCOCO2, CALD1, CALHM2, CALU, CAMK1D, CAPN1, CAPN2, CASC3, CASR, CAST, CAV1, CAV2, CAVIN1, CBX6, CCAR2, CCDC47, CCDC50, CCDC80, CCL14, CCND1, CCNI, CCNL1, CCNL2, CCPG1, CD248, CD276, CD34, CD36, CD46, CD55, CD9, CD93, CDC27, CDC42BPB, CDC50A, CDK5RAP3, CELF1, CELF2, CENPB, CERCAM, CERS2, CFH, CFLAR, CHD2, CHD3, CHD4, CHPF, CIC, CILP, CIRBP, CLCN7, CLIC4, CLIC5, CLIP1, CLK1, CLPTM1, CLSTN1, CLU, CNN3, CNOT1, CNOT12, CNPPD1, COL12A1, COL14A1, COL15A1, COL16A1, COL18A1, COL1A1, COL1A2, COL3A1, COL4A1, COL4A2, COL5A1, COL5A2, COL6A1, COL6A2, COL6A3, COLEC12, COMP, COPA, COPG1, CPNE1, CPSF1, CPT1A, CRIP2, CRK, CRLF1, CS, CSF1, CSF3R, CSNK1A1, CSNK1D, CSNK1E, CSNK1G2, CSRP1, CTBP1, CTDSP1, CTDSP2, CTNNA1, CTNNB1, CTNND1, CTTN, CUX1, CXCL14, CYB561A3, CYB5R3, CYBRD1, CYTH2, DAP, DAZAP1, DBN1, DCAF7, DCAF8, DCN, DCTN1, DDB1, DDR2, DDX17, DDX24, DDX39B, DDX3X, DDX42, DDX5, DENND4B, DENND5A, DEPP1, DES, DGKZ, DIAPH1, DKK3, DLST, DNAJB6, DNAJC10, DNM1, DNM2, DPT, DPYSL2, DPYSL3, DST, DUSP1, DUSP3, DVL3, DYNC1H1, DYNC1LI2, ECE1, ECHDC2, ECM1, ECM2, EFCAB14, EGFL7, EGR1, EHBP1L1, EHD2, EIF2S3, EIF3A, EIF3B, EIF3C, EIF4A2, EIF4EBP2, EIF4G1, EIF4H, EIF5B, ELK3, ELN, ELOVL5, EMILIN1, EML3, EMP1, EMP2, ENAH, ENG, ENO3, ENTPD4, EPAS1, EPB41L2, EPHX1, ERGIC1, ESYT1, ESYT2, ETS1, ETS2, EVL, EWSR1, EXOC7, FAM110D, FAM120A, FAM20C, FAM241A, FASN, FBLN1, FBLN2, FBN1, FERMT2, FGD5, FGFBP2, FGFR1, FHL1, FILIP1L, FKBP10, FKBP5, FKBP9, FLII, FLNA, FLNB, FLOT2, FMOD, FNDC1, FNDC3B, FOSL2, FOXK1, FOXN3, FOXO3, FOXP1, FSCN1, FSTL1, FURIN, FUS, FYN, FZD4, GABARAPL1, GAK, GALNT15, GALNT2, GANAB, GAS1, GAS6, GAS7, GDI1, GFPT2, GIGYF1, GIMAP6, GJA1, GLG1, GLS, GLUD1, GNG12, GOLGA2, GOLGA3, GOLGA4, GOLGB1, GOLM2, GPAT4, GPD1, GSN, GTF2I, H6PD, HBA1, HBA2, HBB, HDAC7, HDGF, HDLBP, HEG1, HGS, HGSNAT, HIPK3, HK1, HNRNPA0, HNRNPA2B1, HNRNPA3, HNRNPD, HNRNPDL, HNRNPH1, HNRNPH3, HNRNPK, HNRNPL, HNRNPM, HNRNPR, HNRNPU, HNRNPUL1, HNRNPUL2, HP1BP3, HSD3B7, HSP90AB1, HSPA1A, HSPA1B, HSPG2, HTRA1, HUWE1, HYAL2, ICMT, IDS, IGF2, IGF2R, IGFBP3, IGFBP5, IGFBP6, IGFBP7, IK, IL1R1, IL6ST, ILF3, ILK, INF2, INPPL1, INTS1, INTS11, IQGAP1, IQSEC1, IRF2BP2, IRF3, ISLR, IST1, ITGA5, ITGA6, ITGA7, ITGAV, ITGB1, ITGB5, ITGB8, ITM2B, ITPR3, ITPRIPL2, IVNS1ABP, JAK1, JDP2, JUN, KANK2, KCTD20, KDM2A, KDM5C, KHDRBS1, KHNYN, KHSRP, KIF1C, KIF5B, KLC1, KLF13, KLF2, KLF4, KLF6, KMT2E, KPNB1, KRT1, KTN1, LAMA4, LAMB1, LAMB2, LAMC1, LAMP1, LARP1, LASP1, LBH, LENG8, LEPROT, LHFPL6, LIMA1, LIMS1, LMBRD1, LMF2, LMNA, LOXL1, LPL, LPP, LRP1, LRP10, LRRFIP1, LRRK1, LTBP1, LTBP2, LTBP3, LTBP4, LTBR, LUC7L3, LYVE1, MACF1, MAGED1, MAMDC2, MAN1A1, MAN1B1, MAN2B2, MAN2C1, MAP3K11, MAP3K20, MAP3K3, MAP4, MAP4K4, MAP7D1, MAPK1, MAPK8IP3, MARVELD1, MAT2A, MATN2, MATR3, MAVS, MBNL1, MBTPS1, MCAM, MCFD2, MED15, MEDAG, MEF2A, METTL21A, MFAP4, MFAP5, MFGE8, MFN1, MGAT4B, MGLL, MICAL1, MINK1, MKNK1, MKNK2, MKRN1, MLLT6, MLXIP, MMP14, MMP2, MORC4, MPHOSPH8, MPRIP, MRC2, MRNIP, MSL1, MSN, MT-ATP6, MT-ATP8, MT-CO1, MT-CYB, MT-ND1, MT-ND2, MT-ND4, MT-ND4L, MT-ND5, MT-ND6, MXRA5, MXRA7, MXRA8, MYADM, MYH11, MYH9, MYL9, MYO15B, MYO18A, MYO1C, MYO9B, MYOF, N4BP2L2, NADK, NAV1, NBL1, NBPF14, NBPF19, NBR1, NCOR1, NCOR2, NDFIP1, NDRG1, NDST1, NEB, NEDD4, NEK9, NFE2L1, NFIB, NFIC, NFIX, NISCH, NKTR, NLRP1, NMNAT3, NMT1, NOMO2, NONO, NOPCHAP1, NOTCH2, NOTCH3, NPDC1, NPEPPS, NPIPA1, NPIPB5, NPLOC4, NPTN, NR3C1, NR4A1, NRP1, NTN4, NUCB1, NUCKS1, NUCLEOLIN, NUDT3, NUMA1, NXF1, OAF, OAT, OAZ2, OGA, OGDH, OGT, OPHN1, OPTN, ORC6, OS9, PABIR3, PABPN1, PACS2, PAFAH1B1, PALLD, PALMD, PAM, PARP15, PARVA, PBXIP1, PCDHGC3, PCNP, PCOLCE, PCOLCE2, PCSK7, PCYT1A, PDCD4, PDCD6IP, PDE4DIP, PDGFRA, PDGFRB, PDLIM1, PDLIM5, PDLIM7, PDXDC1, PEAK1, PECAM1, PFKFB3, PFKL, PFKP, PHC2, PHLDB1, PICALM, PIEZO1, PIGL, PIGN, PIGT, PJA2, PKD1, PLBD2, PLEC, PLEKHA4, PLEKHM2, PLIN1, PLIN4, PLOD1, PLPP1, PLPP3, PLS3, PLVAP, PLXDC1, PLXNB2, PLXND1, PMEPA1, PMP22, PNISR, PNN, PNPLA2, PNPT1, PNRC2, PODN, PODXL, POLR2A, POLR2J3, POSTN, PPIG, PPM1F, PPP1CB, PPP1R12C, PPP1R15A, PPP1R9B, PPP3CA, PRELP, PRG4, PRKAR1A, PRKCSH, PRMT2, PROS1, PRPF6, PRPF8, PRRC2A, PRRC2B, PRRC2C, PRRX1, PRSS23, PSMD2, PSMD3, PTBP1, PTEN, PTOV1, PTPN12, PTPN18, PTPRA, PXDN, PXN, PYGB, PYGM, QKI, QSOX1, RAB11B, RAB1B, RAB5B, RAB6A, RAD21, RAD23B, RAF1, RALBP1, RALGDS, RAPGEF1, RASA4, RASEF, RBBP4, RBBP7, RBCK1, RBM25, RBM39, RBM5, RBM6, RBMS1, RBMX, RBP4, RCN3, RERE, RETREG2, RGL2, RGS5, RHOB, RHOQ, RHOT2, RIC8A, RILPL2, RIPOR1, RNF10, RNF213, RNPS1, ROCK1, RPAP2, RPS6KA3, RRBP1, RSRP1, RSU1, RTL8C, RTN4, RUNX1, RUSF1, RXRA, SAFB, SBF1, SBNO2, SCAF11, SCARA3, SCARA5, SCARB2, SCD, SDC2, SDF4, SDHA, SEC14L1, SEC24C, SEC31A, SEC63, SELENON, SEMA3C, SERINC1, SERINC3, SERPING1, SERPINH1, SETD7, SF1, SF3B1, SF3B2, SFPQ, SFRP1, SFRP2, SFRP4, SFT2D2, SFXN3, SH3BP2, SH3BP5, SH3GL1, SH3GLB2, SH3PXD2A, SHC1, SHISA9, SIDT2, SKI, SLC25A37, SLC29A1, SLC38A10, SLC38A2, SLC38A9, SLC39A13, SLC43A3, SLC44A2, SLC4A2, SLC6A6, SLC9D1, SLTM, SMAD2, SMARCA2, SMARCE1, SMG1, SMIM14, SMOC2, SNED1, SNRNP200, SNRNP70, SNX1, SNX9, SOD3, SON, SORBS3, SPAG9, SPARC, SPARCL1, SPG7, SPTAN1, SPTBN1, SREBF1, SREK1, SRRM1, SRRM2, SRSF10, SRSF11, SRSF4, SRSF5, SRSF6, SSRP1, ST3GAL1, STAB1, STAT2, STAT3, STAT5A, STAT5B, STAT6, STAU1, STEAP4, STK24, STK25, STOM, STX16, SUGP2, SULF1, SULF2, SUN1, SUN2, SUPT5H, SUPT6H, SYNE1, SYNE3, SYNPO, SYTL2, TACC1, TAF15, TAGLN, TARDBP, TBC1D2B, TBC1D9B, TCAP, TCF25, TCF4, TFE3, TGFBR2, TGFBR3, TGOLN2, THBS1, THBS2, THBS3, THBS4, THRAP3, THY1, TIMP2, TIMP3, TINAGL1, TLN1, TM4SF1, TM9SF3, TMBIM1, TMEM109, TMEM127, TMEM248, TMEM259, TMEM43, TMEM45A, TMT1A, TNFAIP2, TNFRSF1A, TNNT3, TNRC18, TNS1, TNS2, TNXB, TPCN1, TPM1, TPM2, TPR, TRAM2, TRIM28, TRIM44, TRIM47, TRIM56, TRIM8, TRIOBP, TRIP10, TRIP12, TRPC4AP, TSC2, TSC22D3, TSPAN14, TTC3, TTLL3, TTN, TUG1, TXNIP, TYK2, U2AF2, UBA1, UBA7, UBE2G2, UBR4, UBTF, UGGT1, UPF1, USP22, USP7, USP8, USP9X, VAT1, VCAN, VCL, VEGFA, VSIR, VWF, WAC, WASF2, WBP1L, WBP2, WDR26, WDR6, WDR82, WNK1, WSB1, XIAP, XPO1, XPO6, YWHAG, YY1, ZBTB4, ZC3H11A, ZC3H11D, ZC3H13, ZC3H7B, ZDHHC7, ZFAND5, ZFP36, ZFP36L1, ZFP36L2, ZMIZ1, ZMIZ2, ZNF106, ZNF385A, ZNF426, ZNFX1, ZZEF1

Column: 41467_2025_60987_MOESM6_ESM.xlsx-Figure_4d_-_R4RA_cluster_3-Gene
Genes (580): ABCA1, ABHD12, ACP2, ACP5, ACTB, ACTR2, ACTR3, ADA2, ADAM9, ADCY7, ADGRE5, ADPGK, AHR, AIF1, ALDH1A1, ALOX5, ANXA4, ANXA5, AP1B1, AP2A2, APMAP, APOE, APOL1, APOL3, APOL6, ARF3, ARF6, ARHGAP30, ARHGAP4, ARHGAP45, ARHGDIB, ARL4C, ARL6IP1, ARPC1B, ARPC5, ARRB2, ARRDC3, ASAH1, ATP1B3, ATP2B1, ATP6AP1, ATP6AP2, ATP6V1B2, B2M, B4GALT1, BASP1, BCAT1, BCL2L1, BST2, BTG1, BTG2, BTN3A2, BZW1, C1QA, C1QB, C1QC, C1R, C2, C3AR1, C4A, C5AR1, C6orf62, CAB39, CALR, CANX, CAP1, CAPG, CAPRIN1, CAPZA1, CAPZB, CASP4, CCDC88A, CCL18, CCL2, CD14, CD163, CD164, CD37, CD4, CD44, CD47, CD53, CD68, CD74, CD84, CDC42, CDC42SE1, CDKN1A, CDV3, CFB, CFI, CFL1, CHI3L1, CHI3L2, CIITA, CIMAP1B, CKAP4, CLPTM1L, CLTC, CMKLR1, CMTM6, CNDP2, CNN2, CNPY3, COLGALT1, COPB1, COPB2, CORO1A, CORO1C, COTL1, CPM, CPQ, CPVL, CREBL2, CREG1, CRTAC1, CSF1R, CSF2RB, CSK, CTSA, CTSB, CTSC, CTSD, CTSH, CTSK, CTSL, CTSS, CTSZ, CXCL12, CXCL16, CXCL9, CXCR4, CYBA, CYBB, CYBC1, CYFIP1, CYP1B1, CYTH1, CYTH4, DAB2, DAZAP2, DBNL, DDOST, DEK, DERL3, DNAJA1, DNAJC5, DNASE2, DOCK2, DOK2, DSE, DUSP6, EFEMP1, EFHD2, EHD4, EIF4A1, EIF4G2, EMB, EMILIN2, ENO1, ENTPD1, EPB41L3, ERLEC1, ERRFI1, ETF1, EVI2B, EZR, F13A1, FAM107B, FAM20A, FBP1, FCER1G, FCGR2A, FCGR2B, FCGR3A, FCN1, FERMT3, FGL2, FGR, FKBP15, FKBP1A, FMNL1, FN1, FOLR2, FOS, FPR1, FPR3, FTH1, FUCA1, FUCA2, FYB1, G3BP1, GAA, GALNT1, GBP1, GBP2, GDI2, GGA2, GIMAP4, GLIPR1, GLIPR2, GLUL, GM2A, GNAI2, GNAI3, GNB1, GNS, GOLM1, GPNMB, GRB2, GRINA, GRK2, GRK6, GRN, GSDMD, GUSB, HAVCR2, HCK, HCLS1, HERPUD1, HEXA, HEXB, HIF1A, HK3, HLA-A, HLA-B, HLA-C, HLA-DMA, HLA-DMB, HLA-DOA, HLA-DPA1, HLA-DPB1, HLA-DQA1, HLA-DQA2, HLA-DQB1, HLA-DQB2, HLA-DRA, HLA-DRB1, HLA-DRB5, HLA-E, HLA-F, HM13, HMGN1, HMOX1, HNRNPAB, HNRNPC, HNRNPF, HNRNPH2, HPS1, HSD17B4, HSP90B1, HSPA5, HSPA9, HSPD1, HYOU1, ICAM1, IDH1, IER2, IFI16, IFI27, IFI30, IFI6, IFNGR1, IFNGR2, IGFBP4, IGLL5, IL10RA, IL13RA1, IL32, IL4R, IMPDH1, IRAK1, IRF1, IRF8, IRF9, ITGAM, ITGAX, ITGB2, ITGBL1, ITM2C, JCHAIN, KCTD12, KIAA0930, LAIR1, LAMP2, LAP3, LAPTM5, LCP1, LGALS3BP, LGALS9, LGMN, LHFPL2, LILRB2, LILRB4, LILRB5, LIPA, LITAF, LMAN1, LMO4, LRRC59, LTA4H, LUM, LY6E, LYN, LYZ, M6PR, MAF, MAFB, MAGT1, MAN2B1, MAPKAPK2, MAPKAPK3, MAPRE1, MARCKS, MARCO, MBD2, MCL1, MFSD1, MGAT1, MLEC, MMP1, MMP3, MNDA, MOB1A, MPEG1, MPP1, MRC1, MS4A4A, MS4A6A, MS4A7, MSR1, MTDH, MTPN, MVP, MX1, MYD88, MYO1F, MYO1G, MYO5A, MZB1, NAGA, NAGK, NAMPT, NAPA, NCF1, NCF2, NCKAP1L, NCOA4, NECAP2, NFE2L2, NFKBIA, NPC2, NR1H3, NRDC, NUCB2, NUP62, OGFR, OLFML2B, ORAI2, OSTF1, P4HB, PABPC1, PAPOLA, PARP1, PARP14, PARP9, PDIA3, PDIA4, PDIA6, PDPN, PEA15, PGD, PGK1, PIM2, PITPNA, PKM, PLA2G2A, PLAU, PLBD1, PLD3, PLEK, PLEKHB2, PLEKHO1, PLEKHO2, PLIN3, PLTP, PLXDC2, PNPLA6, PPP1CC, PPP1R18, PPP2CA, PPP6R1, PPT1, PRCP, PREX1, PRNP, PRR13, PSAP, PSMB10, PSMB8, PSMB9, PSME2, PTAFR, PTGDS, PTPA, PTPN6, PTPRC, PTTG1IP, RAB10, RAB1A, RAB31, RAB5C, RAB7A, RAC1, RALB, RAP1A, RAP1B, RAP2B, RASSF2, RASSF4, RBPJ, RCN1, RGL1, RHOA, RHOG, RIN2, RNASE1, RNASET2, RNF13, RNF145, RNF149, RNPEPL1, RPN1, RPN2, S100A8, S100A9, SAMHD1, SARAF, SAT1, SCAMP2, SCPEP1, SDC3, SDCBP, SEC11C, SEC22B, SEC61A1, SECTM1, SEL1L, SEL1L3, SELENOP, SELENOT, SELPLG, SERPINA1, SERPINB1, SET, SGK1, SH2B3, SH3BGRL, SHISA5, SHKBP1, SIGLEC1, SIPA1, SIRPA, SLC11A1, SLC15A3, SLC16A3, SLC2A3, SLC37A2, SLC39A14, SLC39A7, SLC3A2, SLC40A1, SLC43A2, SLC7A7, SLCO2B1, SMAP2, SND1, SNX2, SNX6, SOCS3, SOD2, SP100, SPCS3, SPI1, SPP1, SPPL2A, SQOR, SRGN, SRP72, SRPRA, SRSF1, SRSF2, SRSF7, SSR1, ST6GAL1, STARD7, STAT1, STIP1, STK10, STT3A, STT3B, STX4, SURF4, SYK, SYNCRIP, SYNGR2, SZRD1, TAGLN2, TAP1, TAP2, TAPBP, TAX1BP1, TBC1D14, TCIRG1, TCN2, TFRC, TGFB1, TGFBI, TGM2, THEMIS2, TIMP1, TLR4, TM9SF2, TMBIM6, TMED10, TMED9, TMEM123, TMEM165, TMEM167A, TMEM176A, TMEM176B, TNC, TNFAIP6, TNFRSF14, TNFRSF1B, TNS3, TPD52L2, TPM3, TPM4, TPP1, TRA2B, TRAM1, TREM1, TRIM22, TTC7A, TTYH3, TUBA1B, TUBA1C, TUBGCP2, TXNDC5, TYMP, TYROBP, UAP1, UBE2J1, UBE2L6, UBE2Z, UBXN4, UCP2, UNC93B1, VAMP8, VASP, VCAM1, VCP, VMP1, VOPP1, VPS35, VSIG4, WDR1, WIPF1, WTAP, XBP1, XRCC5, YME1L1, YWHAB, YWHAH, YWHAZ, ZDHHC20, ZEB2, ZNF207, ZYX

Column: 41467_2025_60987_MOESM7_ESM.xlsx-Biologic_Screening_Panel-Gene_Symbol
Genes (515): ABCF1, ABHD2, AFAP1L2, AGK, AKT1, AKT2, AKT3, ANGPT1, AOX1, APLF, APOOL, ASNS, ASPN, ATAD3C, ATF3, ATF4, ATF6B, ATXN1L, BAG4, BAK1, BCL2, BCL2L1, BCL3, BID, BIRC2, BIRC3, BLK, BTK, BTLA, C19orf12, C1QA, C1QB, C5AR1, CASP10, CASP3, CASP6, CASP7, CASP8, CAT, CAV2, CBL, CCDC102B, CCL19, CCL2, CCL20, CCND1, CCND2, CCND3, CD14, CD163, CD180, CD19, CD2, CD22, CD247, CD27, CD38, CD3D, CD3E, CD3G, CD40, CD40LG, CD52, CD53, CD6, CD68, CD69, CD74, CD79A, CD79B, CD80, CD83, CD84, CD86, CD8A, CDKN1B, CEACAM3, CEACAM6, CEBPB, CENPH, CEP85, CFL1, CFLAR, CISH, CLEC17A, CLEC5A, CLEC7A, CNR2, CNTF, CNTFR, COL4A5, COL4A6, COL9A3, CREB3, CREB3L1, CREB3L2, CREB3L4, CREB5, CSF1, CSF1R, CSF2, CSF2RA, CSF2RB, CSF3, CSF3R, CST7, CTF1, CTLA4, CTSL, CTSS, CX3CL1, CXCL13, CXCL14, CXCR4, CYBB, CYBRD1, DAB2IP, DEF6, DENND2D, DIRAS3, DKK3, DNAJC14, DNM1L, DRC9, EDN1, EFHD2, EFNA5, EIF2B1, EIF4E3, EPO, EPOR, EPSTI1, ERBB3, ERCC3, FADD, FAM8A1, FAP, FAS, FBLN1, FBXL3, FCER1G, FCGR1A, FCN1, FCRL2, FCRL3, FCRL5, FCRLA, FGF1, FGF16, FGF2, FGF7, FGF9, FGFBP1, FGFBP2, FGFR1, FGFR2, FGFRL1, FHL1, FKBP11, FOSB, FOSL1, FOXO3, FOXP3, FPR3, FRY, G6PD, GAB1, GFAP, GK, GLMN, GNLY, GPNMB, GPR84, GRB2, GSK3B, GTF2H2, GUSB, GZMA, GZMB, GZMH, GZMK, HCK, HERC5, HIVEP3, HLA-B, HLA-C, HLA-DMA, HLA-DMB, HLA-DOB, HLA-DPA1, HLA-DPB1, HLA-DRB1, HMGB1, HRAS, HSP90B1, HSPA1A, HTR2A, ICAM1, ICOS, IFI44, IFI44L, IFITM3, IFNA1, IFNA2, IFNA8, IFNAR1, IFNAR2, IFNB1, IFNG, IFNGR1, IFNGR2, IFNL1, IFNL2, IFNLR1, IGF1, IGIP, IGLL5, IKBKE, IKZF2, IL10, IL10RA, IL10RB, IL11, IL11RA, IL12A, IL12B, IL12RB1, IL12RB2, IL13RA1, IL13RA2, IL15, IL15RA, IL17A, IL17C, IL17D, IL17F, IL17RA, IL17RB, IL17RC, IL17RE, IL18R1, IL19, IL1B, IL20, IL20RA, IL20RB, IL21, IL21R, IL22, IL22RA1, IL22RA2, IL23A, IL23R, IL24, IL27, IL27RA, IL2RA, IL2RB, IL2RG, IL3, IL3RA, IL4, IL5, IL5RA, IL6, IL6R, IL6ST, IL7, IL7R, IL9, INPP5D, INPPL1, IRF4, IRF9, IRS1, ISG15, ISY1, ITCH, ITGA1, ITGA4, ITGAM, ITGAX, ITGB2, ITGB4, ITGB8, JAG1, JAK3, JCHAIN, JUNB, JUND, KCNA3, KDM6B, KLF2, LAMA3, LAMC2, LCP2, LEP, LEPR, LGALS3BP, LIF, LIFR, LILRA2, LILRB2, LMNB2, LRIG3, LTA, LTB, LTBR, LY6E, LY9, LYN, LYZ, MAMDC2, MAP3K14, MAP3K5, MAPK12, MAPK13, MAVS, MCL1, MED13, MED31, MERTK, MICU1, MLKL, MMP1, MMP14, MMP3, MMP9, MRC1, MRPL19, MS4A1, MSH3, MSH6, MT2A, MTOR, MX1, MX2, MYD88, MZB1, NCAM1, NFAM1, NKG7, NLRP3, NR4A2, OLFML2B, OLR1, OSM, OSMR, P2RX4, P2RX5, P2RY13, PABPC1, PANK2, PARP9, PARVG, PAX5, PCBP3, PDCD1, PDGFRL, PDHA1, PGAM5, PIAS1, PIAS2, PIAS3, PIAS4, PIK3CA, PIK3CB, PIK3CD, PIK3R1, PIK3R2, PIK3R3, PILRA, PIM1, PIM2, PLA2G2D, PLCG1, PLCG2, PLEC, PLS3, PLSCR4, PNOC, POU2AF1, PPARG, PPFIA4, PPP1R1A, PRELP, PRKCB, PRKCQ, PRLR, PSMC3, PSMC4, PTGS2, PTK7, PTPN1, PTPN11, PTPN2, PTPN6, PTPRC, PUM1, PURA, PWWP2B, QPRT, RAD52, RAF1, RALGPS1, RALGPS2, RIPK1, RIPK3, RNF19A, RPS6KA4, RSAD2, S100B, SASH3, SDC1, SDHA, SEL1L3, SELE, SERPINA1, SF3A1, SFRP1, SH2B1, SHC1, SHC3, SIRPA, SIRPB2, SLAMF6, SLAMF7, SLC11A1, SLC25A35, SLC2A13, SLC2A3, SLC37A3, SOCS1, SOCS2, SOCS3, SOCS4, SOCS5, SOCS6, SOCS7, SOS1, SOS2, SOX9, SP140, SPIB, SPP1, SPRY2, SSR4, STAM, STAM2, STAP1, STAT1, STAT2, STAT3, STAT5B, STAT6, STEEP1, STK11IP, STK40, STX1A, SYK, SYT1, TBC1D10B, TBP, TCIM, TFRC, TGFB1, THY1, TIGIT, TLK2, TLR1, TLR10, TLR2, TLR4, TLR8, TMEM156, TMEM51, TMSB10, TMUB2, TNF, TNFAIP3, TNFRSF10B, TNFRSF13B, TNFRSF13C, TNFRSF17, TNFRSF1A, TNFRSF1B, TOX2, TRADD, TRAF1, TRAF2, TRAF3, TRAF5, TRIM56, TRIT1, TRPC6, TSLP, UBXN4, VAV1, VCAM1, VEGFC, VPREB3, VSIG4, WASF3, WDR55, XBP1, YPEL5, ZBP1, ZEB2, ZNF331, ZNF343, ZNF75A, ZNF765, ZNF773, ZNF823, ZNF850

Column: 41467_2025_60987_MOESM10_ESM.xlsx-Figure_2e-gene
Genes (5): CR2, KRT10, MMP9, MS4A1, PAX5

Column: 41467_2025_60987_MOESM10_ESM.xlsx-Figure_5d-var
Genes (163): AGK, APLF, ASNS, ATF3, ATF6B, BCL2, BIRC2, BLK, BTLA, C19orf12, CASP10, CASP3, CASP7, CAV2, CCDC102B, CCL20, CCND2, CCND3, CD180, CD2, CD247, CD3D, CD3E, CD3G, CD40LG, CD6, CD79B, CD80, CD8A, CDKN1B, CEACAM3, CENPH, CFLAR, CISH, CNTF, COL4A6, CREB3, CSF2RB, CSF3R, CST7, CX3CL1, CXCL14, DAB2IP, DRC9, EIF2B1, EPO, EPOR, ERBB3, FADD, FCRL3, FGF7, FGFRL1, GFAP, GNLY, GPNMB, GTF2H2, GZMB, GZMH, GZMK, HIVEP3, HLA-B, HSP90B1, HTR2A, ICOS, IFI44L, IFNA1, IFNB1, IFNL1, IKBKE, IL12A, IL12B, IL13RA2, IL17A, IL17C, IL17F, IL17RA, IL17RB, IL19, IL20, IL22, IL22RA2, IL23A, IL24, IL2RB, IL2RG, IL4, IL5, IL5RA, IRS1, ISG15, ISY1, ITGA1, ITGA4, JAG1, KCNA3, KLF2, LAMA3, LILRA2, LRIG3, LTA, LTB, LTBR, LY9, MAPK12, MCL1, MERTK, MICU1, MMP9, MSH3, MSH6, MX1, NKG7, P2RY13, PANK2, PCBP3, PDGFRL, PIAS1, PIAS2, PIK3CA, PIK3CB, PIK3R2, PLCG1, PPFIA4, PSMC3, PTGS2, PWWP2B, QPRT, RAD52, RALGPS2, RNF19A, RSAD2, SDC1, SELE, SHC1, SLAMF6, SLC2A3, SOCS5, SOCS6, SOCS7, SOS1, SOS2, SOX9, SP140, STAM, STAT6, STEEP1, SYT1, TCIM, THY1, TNF, TNFAIP3, TOX2, TRAF2, TRIT1, TRPC6, YPEL5, ZBP1, ZNF331, ZNF75A, ZNF765, ZNF773, ZNF823, ZNF850

Column: 41467_2025_60987_MOESM10_ESM.xlsx-Supp_Fig_1c-Unnamed_0
Genes (69): BACH2, BANK1, BLK, BLNK, BTLA, CD180, CD19, CD22, CD40, CD72, CD74, CD79A, CD79B, CIITA, CLEC17A, CNR2, COL19A1, CPNE5, CXCR5, DRAM2, E2F5, FAM177B, FCER2, FCRL1, FCRL2, FCRL3, FCRL5, FCRLA, FOXP1, HLA-DMB, HLA-DOA, HLA-DOB, HLA-DPB1, HLA-DRA, HTR3A, IGLL5, IL4R, LCN10, MS4A1, NIBAN3, P2RX5, PAX5, PLEKHF2, PNOC, POU2AF1, PTPRCAP, RALGPS2, RFX5, SMC6, SNX2, SNX22, SPIB, STAP1, STX7, TAPT1, TCL1A, TCL1B, TLK2, TLR10, TMEM156, TNFRSF13B, TNFRSF13C, TNFRSF17, USP6NL, VPREB3, WDFY4, WDR11, ZBTB32, ZNF860

Column: 41467_2025_60987_MOESM10_ESM.xlsx-Supp_Fig_9-Gene
Genes (65): AGK, APLF, ATF3, BCL2, BIRC2, BLK, CCDC102B, CD247, CD3D, CD3E, CD3G, CD40LG, CD6, CDKN1B, CENPH, CFLAR, CISH, COL4A6, CREB3, CSF3R, CST7, EIF2B1, ERBB3, FCRL3, GPNMB, GZMH, HTR2A, IFI44L, IFNB1, IFNL1, IL12B, IL13RA2, IL17C, IL20, IL22, IL2RB, IL5, KCNA3, KLF2, LTA, LTB, LY9, MAPK12, MERTK, MICU1, NKG7, P2RY13, PPFIA4, PTGS2, PWWP2B, RAD52, SHC1, SOCS6, SP140, STAT6, SYT1, TCIM, TOX2, TRPC6, ZNF331, ZNF75A, ZNF765, ZNF773, ZNF823, ZNF850

Column: 41467_2025_60987_MOESM10_ESM.xlsx-Supp_Fig_11c-variable
Genes (15): APLF, ASNS, BCL2, BLK, C19orf12, COL9A3, EPOR, ERBB3, IL5RA, LAMC2, MSH6, PWWP2B, SOCS6, TRIT1, ZBP1

Column: 41467_2025_60987_MOESM10_ESM.xlsx-Supp_Fig_12b-variable
Genes (53): AOX1, APLF, ASNS, BAG4, BCL2, BLK, C19orf12, CASP8, CD3G, CD6, CD79A, CD79B, CDKN1B, CEACAM3, COL9A3, CSF3R, CTF1, EIF2B1, EPOR, ERBB3, FKBP11, GZMK, HIVEP3, HLA-DOB, IGLL5, IL20RB, IL5RA, JUND, KLF2, LAMC2, LIF, LILRA2, LTB, MAP3K5, MICU1, MMP9, MSH3, MSH6, MZB1, PABPC1, PANK2, PCBP3, PDCD1, PIK3CA, PIM1, PNOC, PWWP2B, RALGPS2, SOCS6, SOX9, TNFRSF17, TRIT1, ZBP1

Column: 41467_2025_60987_MOESM10_ESM.xlsx-Supp_Fig_13b-Unnamed_0
Genes (495): ABHD2, AFAP1L2, AGK, AKT1, AKT2, AKT3, ANGPT1, AOX1, APLF, APOOL, ASNS, ASPN, ATAD3C, ATF3, ATF4, ATF6B, ATXN1L, BAG4, BAK1, BCL2, BCL2L1, BCL3, BID, BIRC2, BIRC3, BLK, BTK, BTLA, C19orf12, C1QA, C1QB, C5AR1, CASP10, CASP3, CASP6, CASP7, CASP8, CAT, CAV2, CBL, CCDC102B, CCL19, CCL2, CCL20, CCND1, CCND2, CCND3, CD14, CD163, CD180, CD19, CD2, CD22, CD247, CD27, CD38, CD3D, CD3E, CD3G, CD40, CD40LG, CD52, CD53, CD6, CD68, CD69, CD74, CD79A, CD79B, CD80, CD83, CD84, CD86, CD8A, CDKN1B, CEACAM3, CEACAM6, CEBPB, CENPH, CEP85, CFL1, CFLAR, CISH, CLEC17A, CLEC5A, CLEC7A, CNR2, CNTF, CNTFR, COL4A5, COL4A6, COL9A3, CREB3, CREB3L1, CREB3L2, CREB3L4, CREB5, CSF1, CSF1R, CSF2, CSF2RA, CSF2RB, CSF3, CSF3R, CST7, CTF1, CTLA4, CTSL, CTSS, CX3CL1, CXCL13, CXCL14, CXCR4, CYBB, CYBRD1, DAB2IP, DEF6, DENND2D, DIRAS3, DKK3, DNM1L, DRC9, EDN1, EFHD2, EFNA5, EIF2B1, EIF4E3, EPO, EPOR, EPSTI1, ERBB3, FADD, FAM8A1, FAP, FAS, FBLN1, FBXL3, FCER1G, FCGR1A, FCN1, FCRL2, FCRL3, FCRL5, FCRLA, FGF1, FGF16, FGF2, FGF7, FGF9, FGFBP1, FGFBP2, FGFR1, FGFR2, FGFRL1, FHL1, FKBP11, FOSB, FOSL1, FOXO3, FOXP3, FPR3, FRY, GAB1, GFAP, GK, GLMN, GNLY, GPNMB, GPR84, GRB2, GSK3B, GTF2H2, GZMA, GZMB, GZMH, GZMK, HCK, HERC5, HIVEP3, HLA-B, HLA-C, HLA-DMA, HLA-DMB, HLA-DOB, HLA-DPA1, HLA-DPB1, HLA-DRB1, HMGB1, HRAS, HSP90B1, HSPA1A, HTR2A, ICAM1, ICOS, IFI44, IFI44L, IFITM3, IFNA1, IFNA2, IFNA8, IFNAR1, IFNAR2, IFNB1, IFNG, IFNGR1, IFNGR2, IFNL1, IFNL2, IFNLR1, IGF1, IGIP, IGLL5, IKBKE, IKZF2, IL10, IL10RA, IL10RB, IL11, IL11RA, IL12A, IL12B, IL12RB1, IL12RB2, IL13RA1, IL13RA2, IL15, IL15RA, IL17A, IL17C, IL17D, IL17F, IL17RA, IL17RB, IL17RC, IL17RE, IL18R1, IL19, IL1B, IL20, IL20RA, IL20RB, IL21, IL21R, IL22, IL22RA1, IL22RA2, IL23A, IL23R, IL24, IL27RA, IL2RA, IL2RB, IL2RG, IL3, IL3RA, IL4, IL5, IL5RA, IL6, IL6R, IL6ST, IL7, IL7R, IL9, INPP5D, INPPL1, IRF4, IRF9, IRS1, ISG15, ISY1, ITCH, ITGA1, ITGA4, ITGAM, ITGAX, ITGB2, ITGB4, ITGB8, JAG1, JAK3, JCHAIN, JUNB, JUND, KCNA3, KDM6B, KLF2, LAMA3, LAMC2, LCP2, LEP, LEPR, LGALS3BP, LIF, LIFR, LILRA2, LILRB2, LMNB2, LRIG3, LTA, LTB, LTBR, LY6E, LY9, LYN, MAMDC2, MAP3K14, MAP3K5, MAPK12, MAPK13, MAVS, MCL1, MED13, MERTK, MICU1, MLKL, MMP1, MMP14, MMP3, MMP9, MRC1, MS4A1, MSH3, MSH6, MT2A, MTOR, MX1, MX2, MYD88, MZB1, NCAM1, NFAM1, NKG7, NLRP3, NR4A2, OLFML2B, OLR1, OSM, OSMR, P2RX4, P2RX5, P2RY13, PABPC1, PANK2, PARP9, PARVG, PAX5, PCBP3, PDCD1, PDGFRL, PDHA1, PGAM5, PIAS1, PIAS2, PIAS3, PIAS4, PIK3CA, PIK3CB, PIK3CD, PIK3R1, PIK3R2, PIK3R3, PILRA, PIM1, PIM2, PLA2G2D, PLCG1, PLCG2, PLEC, PLS3, PLSCR4, PNOC, POU2AF1, PPARG, PPFIA4, PPP1R1A, PRELP, PRKCB, PRKCQ, PRLR, PSMC3, PTGS2, PTK7, PTPN1, PTPN11, PTPN2, PTPN6, PTPRC, PURA, PWWP2B, QPRT, RAD52, RAF1, RALGPS1, RALGPS2, RIPK1, RIPK3, RNF19A, RPS6KA4, RSAD2, S100B, SASH3, SDC1, SEL1L3, SELE, SERPINA1, SFRP1, SH2B1, SHC1, SHC3, SIRPA, SIRPB2, SLAMF6, SLAMF7, SLC11A1, SLC25A35, SLC2A13, SLC2A3, SLC37A3, SOCS1, SOCS2, SOCS3, SOCS4, SOCS5, SOCS6, SOCS7, SOS1, SOS2, SOX9, SP140, SPIB, SPP1, SPRY2, SSR4, STAM, STAM2, STAP1, STAT1, STAT2, STAT3, STAT5B, STAT6, STEEP1, STK11IP, STK40, STX1A, SYK, SYT1, TCIM, TFRC, TGFB1, THY1, TIGIT, TLR1, TLR10, TLR2, TLR4, TLR8, TMEM156, TMEM51, TMSB10, TNF, TNFAIP3, TNFRSF10B, TNFRSF13B, TNFRSF13C, TNFRSF17, TNFRSF1A, TNFRSF1B, TOX2, TRADD, TRAF1, TRAF2, TRAF3, TRAF5, TRIT1, TRPC6, TSLP, VAV1, VCAM1, VEGFC, VPREB3, VSIG4, WASF3, XBP1, YPEL5, ZBP1, ZEB2, ZNF331, ZNF343, ZNF75A, ZNF765, ZNF773, ZNF823, ZNF850
